Paper: PMC12003649
Gene lists read by software from the paper's tables and supplementary files (Rummagene). Names were converted to human gene symbols, whatever the organism studied; row order is not kept.

Column: 41419_2025_Article_7571.nxml-Table_2-Names
Genes (15): PCNA, HMGCS1, HSPA5, SREBF1, ESM1, CPT2, BECN1, FASN, SCD, IGF2BP3, CPT1A, ACOX1, SREBF2, CD36, HMGCR
